Gene lists read by software from the paper's tables and supplementary files (Rummagene). Names were converted to human gene symbols, whatever the organism studied; row order is not kept.

Genes (415): LRRC20, COXFA4, SYCE3, MAVS, CKLF, DPYSL5, FA2H, MICOS10, PLEKHM3, CCNT1, GABRB2, ATXN1L, PLXDC2, SH3RF3, XYLT1, OAS2, TMEM128, AQP7, CARNS1, MEGF9, SNX29, KLF13, MICAL3, CPLX3, SLIT3, BBX, PXDN, CD58, DCAF7, APOC1, FRRS1L, FAIM2, KRABD1, TRIM33, MYRF, CAPN5, NCOA2, PROS1, CMTM4, SLC24A2, ZBTB40, VCPKMT, NMNAT2, KCNA2, RPA3, KLK8, GNG4, PIH1D2, LDB3, FEZF2, DCP1A, ZNF275, DAAM2, RPL36AL, GJB6, FBXO3, XKR4, SYNPO2, WDR7, CREB1, AFF3, SOCS7, GRM4, BRI3BP, ERC1, ZNF609, ATF7, HSD11B1, GJB1, SP140, CTXN3, ERMARD, BIRC7, ZCCHC14, SETD1B, FABP1, STK4, PROX1, FOXP2, NQO1, SCUBE3, FUOM, CBR3, NDUFB1, MECP2, BRAF, ST8SIA3, CPEB3, PPARGC1B, PAK3, RORB, BMPR2, ATXN1, HLA-DPB1, HAVCR1, PLXNA4, GLMN, TNR, SPEN, ORAI2, DYDC2, SOX10, HELZ, UQCC5, COX6B1, SNED1, LAT2, ABI3BP, GNG11, SLC38A1, RNF38, FOXRED2, CDKL5, SAMSN1, TEAD1, RBFOX2, BTBD7, SLC35E1, GREM2, KCNB1, OPN4, DUSP12, SNRPE, RNF44, FGF18, ANG, SSH1, ACTL7A, LONRF2, VANGL2, UNC13A, MIDEAS, AFF1, KCNA6, HIPK2, SEMA5A, PLD4, NDRG1, PHC3, RAB27B, CHRM3, PARP12, PGAP1, SHISAL1, FAM222A, RERGL, CSRNP3, CDK19, LCOR, MTF1, LIFR, PARM1, FOXP4, OPRD1, RPS27, FAM168A, TTBK2, MOB1B, RLIM, GPC5, C9orf40, LYZ, KLK6, NDUFA1, UST, ZBTB16, RASAL2, LHX6, CLDN10, LRP6, PPP1R9A, ZBTB7A, FGL1, TMEM278, SDK2, PDPR, DST, SLC25A26, ZBTB4, CHIC1, PLCXD2, UBALD2, STRN, SAXO5, UBE4A, ASTN1, S100A4, BICD1, FOXN3, C4orf50, STOX2, MINDY2, PPP1R14A, CLEC7A, LMTK2, KCND3, ANLN, NPTX1, OLFML2B, PYCARD, RPL22L1, SHISA7, ZBTB21, BRD4, BMS1, SP1, CENPW, SAMD12, GATAD2B, CATSPERH, AHR, FOSB, TIPE2, AIF1, TM4SF1, RALGPS1, DLGAP1, VWC2L, MYL2, LUZP1, GPR12, KCNK9, ZFP36L1, SLC35F1, TXNDC17, TMED8, OPRL1, NKAIN1, PRKAB2, MRGPRE, HHIPL1, TNS1, CXXC4, GAS7, SNX30, MTCL2, IFIT1, OPALIN, KLF7, NFIC, BSN, SLC6A17, MAP3K9, APOC2, ZHX3, AAK1, MYADM, SHC3, PCDH1, GSTZ1, ZFHX2, RERE, SAMD11, CARD18, WIF1, DISP2, ATXN2, CECR2, PIAS1, NTSR1, HHEX, SOX9, TP53INP2, COL5A1, AFF2, PTPRD, ZNF407, RNF151, ARK2C, IPCEF1, RGS16, MYL3, SLC36A1, ZNF185, PDPK1, TANC2, MT1X, DSCAML1, TRIM66, TMEM63A, NFIA, UBA52, C1orf54, ASXL2, MGMT, RUNX1T1, PTPRT, MAMLD1, DNALI1, AMOTL1, LIPE, CBL, HIVEP3, SERTAD2, ADD2, KMT2A, KIAA0513, SHANK1, FOXK1, ERN1, RAB3C, SLC9A7, TEKT5, AGO2, IGFBP5, SRGAP3, HEG1, NEGR1, BOK, GAB2, AGTRAP, METTL5, PTCH1, COQ3, ANKRD34B, NEDD8, ARSJ, PDF, PRPF38B, RFX7, NR4A2, PPIL6, ZFP92, DPY19L2, RPS29, CACNA2D2, SGSH, KIAA1671, NDUFB2, ISG15, PURB, DYNC1H1, SLC7A14, PPP1R12B, CCDC77, PCDH7, COX7A1, NUAK1, DENND11, ARMC7, UNC5B, GRIK3, ZNF483, CYP11A1, TBR1, SYT6, POLR2A, ATP11A, TULP4, IGDCC4, ATP5MC1, FBXL7, MT3, RBM33, AP2S1, COX16, CLSTN2, SRRM3, BCL2L11, FAM219A, LMBRD2, LSM5, NR2C2, CREBBP, PLBD2, SULF1, PLEK, NYAP2, ZNF300, IGF2, KIF1B, SYN3, NFIX, PPM1H, MMP16, RPS27A, WIPF3, GABBR2, FAM120C, ZC3H12B, ALDOB, MNT, TSC1, AFF4, SCAI, NFASC, MAX, MLLT1, DNAJC5, ZNF827, EYA3, HCFC1, IRGQ, SERPINA1, ANTXR1, KLHL3, HJURP, SLC39A8, CLDN15, DENND5B, RAB3B, MPV17L, DOK6, COMMD8, ILDR2, ADCY1, SEMA3E, ZFHX4, KRT19, TMEM255B, FXYD1, SHISA9, TMEM42, FOXO3, COX6C
Column: BRB3-8-e01148-s002.xlsx-marmosets_genes-Gene
Caption: and isoforms differentially expressed in females and males are available in Supporting Information Table **S2**  Click here for additional data file

Genes (1686): MMP16, KCNJ6, ADCY1, ATP2C1, GRIK1, ATP6V1B2, PPA2, SYNPO, RNF151, NECAP1, BIRC7, DLAT, LYSMD2, RPS27A, MAP3K13, USHBP1, PHYHIPL, SNAPC2, SCD5, RAPH1, TRIO, COBL, PAX6, RRAGC, VGF, TBPL1, DTX4, PTPRN, TMEM278, GABRA1, DAB2IP, FOXJ2, FMN2, HACL1, PLEKHA5, CAP1, NVL, INSIG1, MAP7D1, TNFSF13, SLTM, SCOC, DCAF7, TTYH3, NSF, ATP6AP2, MAN2A1, GPR137, TBC1D7, C2orf80, MGA, UGP2, SLC12A2, PIK3CD, MMD, TTC9B, EIF2AK1, MINPP1, ME1, LDB2, FOXK1, DENND5A, SLC4A3, RAD54L2, ZNF609, EEF1D, DNM3, PTPRM, RAD23A, BICD1, KLHL23, TP53INP2, DHCR7, MED24, ERF, FBXL17, ASPH, HCFC1, FBXO33, TRIM24, MARK2, APBB1, PREPL, PEG3, MCM3AP, MAP1LC3A, SDHB, ADAM9, EXTL1, NXF1, TMEM107, TTYH2, MFN2, PDPK1, DENND5B, NCEH1, SRF, CWC27, PROS1, TANC2, MOBP, ABCC5, GDI2, PDXDC1, SPAG9, DCTN4, TRAF3, YWHAE, CAMKK1, MYO10, ZNF275, ZNF19, SYT3, TMEM65, FBXL7, CECR2, ZFAND5, SGSM1, FA2H, ATP5MC1, RASAL2, PTPRS, USP46, ZNF23, ST6GALNAC4, TARS1, GORASP2, SERPINA1, SNRPE, SYN3, FAM8A1, GPM6A, CAP2, CCT6A, TCEAL4, ECSIT, FGL1, AP1G1, PCGF2, RGMB, BRAF, PEX5L, RUFY2, TALDO1, HIF1A, ARAP1, SAMD12, CLDN10, FES, WASF3, KDM3B, EPB41L1, KCNQ2, RTF2, PRKCZ, AUH, ATXN1L, UBE2K, OSBPL9, SOX9, PSMG1, PALM2AKAP2, RASA1, YWHAG, ZBTB4, DDX17, SPHKAP, KIF1A, KIF21A, SLC4A7, KCNA2, LRP6, IGDCC4, UBA52, R3HDM1, WDR7, BICRAL, DOK6, SMCR8, GFPT1, TXNIP, AP1S1, PLCL2, SMAD1, PRRC2A, PRRC2C, MICOS10, NFKB1, SUSD4, SEZ6L, SC5D, P4HA2, LIN54, MYL2, GNPDA2, ORAI2, CTSA, IKBKB, ING3, CALM3, RARS1, RAB3B, TRERF1, APP, VANGL2, USP12, PRR36, LIPE, SEC24D, SYTL3, MRPS18B, CCDC80, MRPS23, ICE1, CDC42BPA, RGMA, RSU1, CSE1L, NPAS3, STAU1, SLC35F1, MVK, RBM34, LAYN, TLE3, KMT2D, GIMAP4, GRIK3, TUT4, FAM47E-STBD1, NDE1, GPT2, ACCS, KLK6, SRP68, PABPC1, ZSCAN25, KLHL3, METTL25B, CD55, TMCC2, ABHD3, MYO18A, ARHGAP11A, PNISR, BRD2, MED9, ZNF692, DNAJB13, SCUBE3, NUDC, ZNF787, PAPOLA, DAAM2, GJA1, MVB12B, GUCY1A1, CREBRF, ATP11C, RPL36AL, TAF6, ALG6, MAT2B, DNPEP, IRGQ, NBEA, UBA3, CKLF, LIFR, PLS3, SDSL, DLC1, FBXO3, ILDR2, CUL3, EPS15, SSH1, ASPHD1, GPATCH2L, ATP1A1, ATF7, SNAP25, COXFA4, CLTA, CAMK2G, EIF4G1, EHD1, TMEM220, TEKT5, CHN2, KCNV1, PPP2CB, ZEB1, SMARCD3, SPTBN2, GABRB2, MYO1B, TARBP2, SREK1, TKT, GAS7, CPNE1, FUBP1, RPS27, GJB6, CTSH, WIPI1, AFF4, MRPL10, SATB2, PDE4DIP, VEZT, GTF2H3, VIPAS39, ASTN2, SORBS1, PFDN2, KCNIP2, TBL1XR1, KRIT1, ZNF205, HMGCR, NDRG3, SSU72, RBM39, NPC1, KANSL1L, MPDZ, LRTM2, HID1, SBNO1, RPRD2, UQCC5, MPV17L, IFRD1, TBP, INPP5K, ZNF326, RBBP7, ZC3H12B, EIF3CL, ENPP2, IPO11, PTPRK, KRT19, CALCRL, CCT5, TIMM9, USP19, TTC21B, TNK2, STK17B, METAP1, SOCS5, ACP2, FAM76A, ANXA3, SYT1, DSN1, TRMT44, DLG4, CENPW, HNRNPK, DIXDC1, PIAS1, XPNPEP1, MAPRE2, BCAR1, ABAT, EEF2, CADPS, MRFAP1, TSPAN13, SLC25A3, FAM13A, GATAD2B, WDR6, SIRT2, YTHDF3, PKIA, HMGCS1, PDK2, PTPRF, R3HDM2, YPEL4, SOD2, AHCYL1, MLXIPL, RABEP1, ANXA11, PACS2, GPR137B, HIRA, DCP1A, BCL6, RAP1GAP, RTN4, NASP, TRPC1, LAMB2, IFT43, SHISA9, RAD1, RHOQ, MKNK2, RPAIN, SH3KBP1, TMEM42, STAM, MFSD1, NFIC, BMPR1B, SLC38A11, ILF3, OAS2, NCAM2, NEGR1, CANX, STAG2, TMED5, BCL2L1, GREB1, NYAP2, CNTN4, COX7A1, NDFIP1, ELP6, IFT54, CCT7, MDH1, CLASP2, ZZZ3, REXO1, PECAM1, NT5C3A, NDUFS1, SS18L1, FBXO11, BRD8, LUC7L3, PCDH7, BSN, SPRED2, SDC2, L1CAM, CMTM4, CALR, JPH4, SEMA3E, NKAIN1, CCDC6, PSMD7, EIPR1, PAM, ZNF251, PPP1R12A, UBAP1, PSTK, TTBK1, ABLIM2, RANBP6, CPLX3, DUSP1, IFIT1, MADD, CDYL, GDF1, CERT1, PSAT1, BAX, SMG6, SORBS2, CD2BP2, SHC3, FOXP1, DBI, CAPZB, TESPA1, PLXNA4, HEATR3, POLR1F, PPP2R2C, ABI1, OXR1, GABBR2, PLEKHB2, NFE2L1, CAMTA1, SEC23B, PPFIA2, ERBB3, MBP, RTF1, GUCY1B1, ZDHHC9, TUBB4A, KIAA1217, DENND1A, TBC1D9, CLTC, PTGES3, MTSS1, NCKIPSD, PMS1, ALAD, VCL, SNX30, NLGN3, LRP8, MPC2, FOXRED2, HEXB, FABP1, CLIP3, HNRNPH2, TRIM4, PPIP5K2, IPO5, ADNP, LONRF2, SNX2, TTLL11, MRPL52, FAM162A, CNTNAP5, ERN1, PRPF38B, ARHGAP22, GOLIM4, TPD52L2, OGDH, TUT7, PITRM1, ANKRD35, TMCO6, LINGO1, NDRG2, TMEM126B, RMND5A, CSPG5, NPM2, NCOR2, TSFM, SLC6A17, ABI2, MRTFB, STAC2, CYTH1, CAMSAP1, FAM177A1, PYCARD, ZNF180, LRP1, UBL3, TUSC3, EPS15L1, FKBP11, ABLIM1, GNE, NSRP1, TMEM196, PSMF1, RAB28, RNF40, PIK3R1, ARK2C, FBXO16, IGFBP3, TCF7L2, RRM1, AFF1, AHR, PRUNE2, TAPT1, DNALI1, NCAN, ST3GAL5, APOC1, TXNDC17, PCDH1, KPNA6, WIPF3, APH1A, ACBD3, SNX27, APOC2, ACTA2, GLYR1, PHLDA1, GSK3B, SLC38A1, PPP2R5C, NEDD8, AAK1, SUPT16H, SNRPA1, ZHX3, DNAJC11, BAG6, FLOT1, OPRL1, SAE1, IGFBP5, RBM33, MYT1L, SNUPN, HSD17B1, CDKN1B, UBQLN4, ABI3BP, NOL6, SMU1, ATXN1, UBE2E3, AP2S1, USP32, EIF4E, MFSD2A, TAX1BP1, ZC3H14, EPDR1, PDE1C, ENOPH1, UBTF, WDR35, EIF3D, ZBED5, FOXN3, CDKL5, ASTN1, TECPR2, C6orf89, FCHSD2, TSC22D3, SNX6, SETD1B, TFDP2, DNAJB6, CCT8, MATR3, U2SURP, VARS1, CASD1, PPP1R8, CMPK1, MTHFD1L, KIAA0513, MACF1, CELF2, MRPS2, PITHD1, GABRB1, MEGF9, P2RY11, SCMH1, PLEKHA6, CSRNP2, FHIP2B, DEPDC5, SRCIN1, MAVS, DCLK1, PTPRU, ZC3H3, ANG, RNF135, LRRC24, HOPX, PICALM, STX6, PITPNA, FNIP1, TNR, EFR3A, TMEM132B, ACTB, DKK3, KLF13, CUL4A, KIF1B, NDEL1, SOX10, SULF1, MAP3K4, LRRFIP1, PIGX, RABL6, RCSD1, SLC19A2, RNF44, USP47, MYL3, FCHO2, ZNF540, TRIP12, TUBB2B, ZNF185, PPP1R12B, ZDHHC23, CARD18, EHMT1, NALF1, SAMD11, MBLAC2, DEDD, NTSR1, C4orf50, SHISA7, CCNY, EXOC5, POT1, KIDINS220, MEF2C, SEZ6, MTMR2, YWHAQ, EHMT2, PEX5, PPP6R3, TAF3, FNDC3A, TTC39A, COX16, TPGS2, NNT, SHTN1, GMCL1, RFX7, DNAAF10, SRSF2, SHANK1, AKAP11, APBB2, PSD, SEMA6C, TMEM254, TBR1, IQSEC2, PTPN6, RERGL, ZNF426, HHEX, ZBTB7A, VIPR1, MAP7, SLC39A8, NIF3L1, SNAP91, NR2C2, CPSF6, UBE4A, HDAC9, GSK3A, WIPF2, HTT, DUSP7, HSD11B1, HAVCR1, NFYA, HK1, PAXIP1, TBC1D25, COLGALT1, CLEC16A, ARHGEF11, TMEM134, PHF1, WHR1, ZNF567, SLC5A11, SERTAD2, DNAAF2, CTBP2, TMEM9, ERC1, FEM1B, ALDH4A1, PARP12, SMYD3, MRPL43, MLLT10, CUL5, NMNAT2, CREB1, DNAJC6, BEND6, FOSB, XRN2, ATP11A, GAB2, ZNF875, VCPKMT, GOLGA4, NTRK2, TMEM151B, SCYL2, SIMC1, KDM2A, SEC62, CD58, PAK1, PTPN12, UBN2, PDF, DHX9, NFIA, TMEM201, FMNL2, FAM120C, MICAL3, ACSL6, DLGAP1, KIAA1549, BTBD1, RANBP9, ABHD6, SPINDOC, HEG1, ZBTB16, ARPP21, SRRM3, ING4, BKGD, PRKAG2, HNRNPUL1, WARS1, TUBA4A, TTLL4, MPZL1, NLGN1, AIF1, SUPT5H, RAB27B, DSTYK, CCNI, PPP3CA, PPIF, PAK2, TMEM255A, ATP6V1G2, UBALD2, COQ3, RPS21, SMG7, PRDM2, TSLIG3B, AFF2, SS18, GNG11, WDR17, SERINC3, ZFHX2, EFCAB14, CCT3, ANTXR1, MAPK9, SLC25A36, ANLN, AKAP7, DGUOK, TIPE2, ALDH1L1, CRTC1, NACA, HIVEP3, SACM1L, FADS3, SGSH, BRD4, SESN1, ANKZF1, FCN3, CAPN5, DLG1, DPF2, TRA2B, NPTX1, BRPF3, HIPK2, TMEM59L, DAB1, CACNA2D2, KCNC1, NRDE2, SYNE1, RPL15, ACTR3, BRF1, DDB1, SPAG1, ELAVL2, SCG2, FHL2, SLC4A8, FKBP15, BLZF1, ITPRID2, SEC24C, PPP2R5D, SLC35B3, RMDN1, RGL1, BMPR2, NETO1, MFF, CALCA, GREM2, LSM5, NDUFA1, PCID2, CACNB2, VPS26C, POM121C, HDDC2, KLK8, EWSR1, CCNG1, SLIT3, SPEN, MON2, GKAP1, TGOLN2, MGMT, RHOBTB2, XKR4, DOCK4, EYA3, FXYD1, PAK3, PFKFB3, DNAJC5, MEAF6, ITFG1, LMTK2, ARMC7, STOML2, SETD3, SSBP2, PRKCD, LGALS3BP, ACIN1, SAMSN1, ICA1, FXR1, UNC5A, VGLL4, DLG2, ATP2B3, PTPRT, PTPRG, GON4L, DENND11, NFASC, NADK2, KIAA1671, ROCK2, RNF14, LMAN2L, SALL1, LRRC4B, SLC24A2, ANK2, GTF2I, CLSTN2, BMS1, NR1D1, B3GNT4, COP1, API5, TMEM255B, PRMT3, SV2B, EPAS1, INSR, S100A4, BNIP3L, MRAS, LUC7L2, PSMA5, ZMYM2, DYNC1H1, ZNF451, NOLC1, RNF38, PRRT1, ZNF575, SLC30A5, TGS1, CAMK2B, SMARCA5, TMEM67, WDR44, BSDC1, ITPR1, MECP2, MINDY2, ARID1B, CNN3, UPF2, CFB, FEZF2, DENND6A, IPO7, GNPDA1, NGRN, NAP1L3, VRK2, CREM, CLASP1, GGA3, THYN1, CDK5, UBE2N, SERPINE2, EGLN3, NALCN, PLD4, IPCEF1, PRXL2C, OLFML2B, BACH1, AGO2, MAP4, GART, CCM2, EEF1G, TMEM151A, SERTM1, FAM131B, GPC5, SREBF1, YWHAZ, DHX32, ZCCHC17, CC2D2A, SLC7A8, ETV1, CIB2, EP300, NUMB, ZFP36L1, MYRIP, ARL5A, KLHL5, SLC35E1, SYBU, SHISAL1, SCAI, RALGAPA1, RO60, SMCHD1, NUAK1, QSOX2, PHC2, IQSEC3, TUB, PRRC2B, RERE, CCNG2, SNCA, PTPRD, EIF4E2, UNC13A, KCND3, SEPTIN7, FSTL1, DLG5, YAF2, CDC37, MFSD6, EED, BCL2L12, GPR12, SNCG, FNBP1, HSPA9, PPP1R16B, MRGPRE, CHRM3, PEBP1, DCUN1D4, INPP4A, SCP2, ATP6V1C1, MAN1C1, CBX5, SP1, OPALIN, MAP1A, FHIP2A, JAKMIP3, GOT1, IVNS1ABP, KBTBD2, HP1BP3, ATIC, WDR41, KLC1, RNF170, PURB, ZFX, CRHR1, UNC13C, THRAP3, STIM1, KCNT1, NELL2, COX6C, KRABD1, SRRT, CYRIA, DCTN2, HSPA6, MAP6, ANKS1B, RUNX1T1, SLC35H1, CXXC4, UPF1, MFSD12, ATG2B, BEX4, ALDOC, LRRC61, SAXO5, CYLD, DYNC1LI1, PCCB, SNX29, S100A13, ACTN2, CHIC1, DPYSL5, FAM120A, DBP, TNS1, BOD1, RABGAP1, ZBTB40, ADD3, NAP1L1, KHDRBS3, MYADM, PMM2, AK3, SDHC, CCDC25, TRUB1, ASH2L, CCP110, RALGPS1, INTS11, GTPBP4, ADCYAP1R1, FOSL2, YME1L1, ZSWIM5, IMPDH1, HHIPL1, CHMP4B, WNK2, SEPTIN9, CATSPERH, WSB2, PPP1R14A, SH3GLB2, MTF1, MIB2, DNMT3A, WAC, MMS19, NCBP1, ARHGAP12, FURIN, TAF1C, FRRS1L, XPO5, MAP2, FBN1, CWF19L2, PPP2R3C, CHPT1, MXRA5, DMD, PGAP1, QKI, WDR31, RRAGD, ZDHHC4, SYT11, MAL, GMPS, SYCE3, ASXL2, NLE1, SLC25A29, DYDC2, FGF13, GRM4, EEF1AKMT2, MCTS1, RPS29, MDGA1, RUSC2, EIF4G3, ADRM1, MGST1, EIF2S2, MAGI1, UBE2D3, SLAIN1, RASGRF1, TSG101, CCNL1, PARM1, PXDN, GULP1, DCAF8, LIN7B, ZNF483, FMR1, ZMIZ1, SLBP, ST8SIA3, CDC73, MTIF3, DNAJB1, TMBIM1, RBFOX2, ACVR2A, ACTR2, PSMG2, CCNT1, COL5A1, PRKAR1A, SH3BGRL2, ZDHHC3, ZCCHC14, LMBRD2, UBE3A, SEMA3C, RPA1, RSBN1, JADE1, PORCN, CBFA2T3, TEX2, SETX, MLC1, SORL1, MSL2, FAM219A, NPAS4, NEO1, TNPO2, FBXO21, MDC1, ANKLE2, ALKBH3, RAF1, ZNF300, LRRC20, HFM1, MBD6, CDK19, FOXO3, DDX24, FAM193B, PRDX4, ZEB2, KMT2B, IFRD2, PMS2, GLMN, IQSEC1, METAP2, CPNE8, ENAH, C3, CHFR, GNAL, JMJD6, DLG3, DAZAP2, ABCB1, CPEB3, ADRA1B, SLC4A10, PRPF40A, NCBP2, CTNNB1, LAMP2, ELP2, SMARCA2, VPS29, MYRF, LMO3, ARHGAP26, CSGALNACT1, HBS1L, ANO5, FHOD3, ZFP92, CCT4, SNX14, MTHFD2, CYP11A1, F3, ZC4H2, CAMKV, CELF1, PRKACB, PHPT1, ADCY5, DNAJB5, TM4SF1, USP48, RORB, ZMYND8, CELF4, ARHGAP44, MAP3K9, NDUFV1, TSPAN12, SLC27A5, MBOAT2, NAE1, TMCO1, PRMT5, SLITRK3, GNB1, SFXN5, ITM2A, PSIP1, ING1, MOB1B, MLLT6, FLII, KATNB1, KANSL3, SUPT20H, ADRA1A, PRR12, GNG4, SKP2, ARB2A, TMEM63B, BCLAF1, MAPK14, KMT2A, PSMA4, CHLSN, GGA2, COMMD8, GLCCI1, DSCAML1, UCKL1, CNTNAP2, SMIM43, ACTL7A, DHX57, SAMD10, HNRNPL, NAV1, NDRG4, RWDD3, ABCB6, SNCB, SLC2A1, KDM4A, DDX19B, FNBP1L, GPNMB, PCYT1A, GPAA1, RPRD1A, TMEM192, FAM131A, EIF4ENIF1, NR4A3, FADS2, PTCD2, XYLT1, COL5A3, LTBP4, KIAA0319, RTN1, SCARA5, C1QTNF4, LRIG1, HNRNPR, KCNC2, SEMA6D, DDAH1, CPEB4, NFIX, SEMA5A, CCDC77, SQSTM1, RUFY3, SPTBN1, TMEM128, ATN1, RAB3C, SATB1, CTNND2, CCNT2, WIF1, RXRB, UBE2W, TPM1, DTYMK, TNKS2, RCBTB2, CADM1, RPS5, GNAI1, KANSL1, CEP170B, ARL4A, RBM25, CAPN7, INTS3, PKM, NR1I3, RBM26, GRM8, SF1, MKNK1, NQO1, TENT4B, C18orf21, SLC26A4, CCPG1, CACNB3, MSL3, GRIA2, PIAS3, RTEL1, ATP8A1, NUP153, RHEB, TRIM33, ZKSCAN1, HOMER3, MAP4K2, CYFIP2, RAB1B, LY6H, BCR, ANKRD11, SLC7A14, NGEF, RFNG, SKIC2, CBLN1, PLEKHM3, MTPN, GGNBP2, RBFOX3, EGFR, CAND1, NRCAM, SCAF4, HYCC1, CDKL2, BST2, MAN2A2, ARMC8, CTTN, NCK2, RPLP0, NDRG1, THEM6, ADD2, IBTK, VPS36, BOK, UBE2J1, HSPA5, UBA1, PI4KA, VWC2L, DISP2, CDH24, OSBPL8, RPA3, PTPN18, ELMO2, IL6ST, BTBD3, PWP1, EIF4B, CALCOCO1, ADGRB2, PHF2, STOX2, PTPRZ1, TSC22D2, TULP4, SOBP, NAV3, POP1, BROX, SRRM1, HSPH1, STXBP1, CACNA1E, LAT2, WBP2, ZBTB21, THOC5, PEX26, ABCB7, OPRD1, TMED8, MRPS9, IFT25, TPBG, NDUFB2, ZNF512B, PRR3, GLB1L, SLC2A13, RRBP1, ABCA2, RTN3, APTX, RAP1B, DUSP12, AAAS, GRIK4, PTGDS, ITGAV, POGZ, RAPGEF4, CCNL2, PDS5B, BRINP1, TAC1, GRAMD2B, CDK14, OLA1, SMARCC2, PAQR6, ARRB2, CALD1, MT3, ATP1A3, AKR1A1, PLCXD2, CEP70, YWHAB, ZDHHC5, BRI3BP, SOCS7, AQP7, RELA, NPTN, SRGAP3, NUP214, PTCH1, BCORL1, PCDH20, KDM1B, CHIT1, SIK3, QTMAN, POLR2A, TXLNG, PREX1, HERPUD1, SUCLA2, ZNF45, ANK3, AGTRAP, MAPT, GBF1, ARHGEF25, PBX1, CDK17, ITM2C, CBL, CNOT1, PUSL1, CREBBP, DDX18, PCDHGC4, FAM222A, DPY19L2, KCNA6, PHLDB1, ADA, ATPAF1, TSC1, PNN, TMOD2, SNRPC, PITPNM2, ELAVL4, CIRSR, TMEM230, MCM7, GFM2, PPP1R9A, AHCYL2, TNIP1, ZDHHC8, CFL1, ISG15, ETFB, TACC2, MAX, PWWP2A, NUCLEOLIN, SH3BP2, PIP5K1C, MIDEAS, ENG, ZNF25, ZNF207, ZFTA, SYN2, KIAA0930, MBNL1, GPRC5B, DROSHA, ELMOD1, CSNK1D, DDX51, XPO1, LGR4, NF2, DHRS7, PRICKLE1, FOXP4, NDUFB1, ZFP64, GALNT17, NCOR1, GOLGA2, MNT, RBM27, MRPS16, CRBN, DAZAP1, PPM1H, XPC, TOX4, LYZ, STOM, RPL22L1, FUOM, RBM24, PLRG1, EDEM2, ANO4, FAIM2, PANK4, IFIT5, LSM1, INKA2, MT1X, ATP6V1H, SAC3D1, DUS4L, MLLT1, UNC5B, ST13, GRSF1, GNAI2, SMAP1, PARG, DDX3X, NEDD4L, MTCL2, LASP1, BCAR3, SCRN1, TTC8, OPN4, SCAP, TMEM63A, KCNB1, N4BP2L1, BLCAP
Column: BRB3-8-e01148-s002.xlsx-marmoset_isoforms-Gene_Name
Caption: and isoforms differentially expressed in females and males are available in Supporting Information Table **S2**  Click here for additional data file

Genes (554): NMT1, C1D, UQCRB, FAIM2, CCL3, ZCCHC3, GRIN2C, PPP1R16B, EPCAM, ZNF737, PRKAA1, EMP3, ANKHD1-EIF4EBP3, PSPH, HS2ST1, HMGB3, COL21A1, ZNF326, IFI27, RANBP3L, HOMER1, DERL3, TP53, KNOP1, RSAD2, ACSS3, MSMO1, RAB23, HLA-DQA1, BKGD, STIMATE-MUSTN1, PROM2, METAP2, GRM7, SMC3, AKAP7, BAZ1A, CRIP3, MIER1, PMP2, ITGA4, ANPEP, NEDD8-MDP1, NKAIN1, UFD1, C14orf39, RPF1, COQ10B, GDF1, MFAP4, PLP2, PLA2G5, HMGN1, EIF3J, URGCP-MRPS24, CEP15, SLK, NT5C3A, MARCHF7, AGO2, MLF1, DONSON, MLLT3, CEP70, GART, ELL2, TMA16, CC2D2A, MZT1, CEP57L1, ADAMTS1, SMIM17, HLA-DRB5, STOX1, RPS6KB1, RSPO2, PAPLN, RSL24D1, SDHD, THOC2, CTSH, MYL7, AK7, BLOC1S5, CCDC80, EFNA1, BCKDHB, ZBBX, SPC24, FKBP3, MTREX, LIAT1, IFI16, ARHGAP12, BCAM, ALDH1L1, HDIP1, EXOSC3, PPP4R2, L3MBTL3, LRRC32, TDRP, MS4A6A, SETD9, ARGLU1, MRPL19, GASK1B, MTRES1, TAF1D, LRR1, SNRPB2, BCHE, KLF2, ANKRD18A, EMX2, STAC3, MYO15A, SMCHD1, RPGR, PRKAA2, SEPTIN7, DCK, IFITM2, TTC12, ICAM1, CLYBL, AGAP9, PTGIS, CARD11, PSIP1, PDCD10, SKIL, RGS17, IL6R, C18orf32, TCEAL7, CBX8, SLCO1C1, ZNF214, TRIAP1, IK, FLVCR2, SEPSECS, COL4A1, ESF1, ACTR2, IMPACT, CCDC82, TRAPPC3, KIF27, RBAK, MDFI, TIGD6, JAK2, ETNPPL, UQCC5, MRPS18C, IRF8, CCNE2, BBS7, GABRG1, TNNT1, ZNF615, CISD1, EVI5L, GINS1, DNAJC24, TDRD3, MEI1, RAB26, DNASE1L1, SMIM1, ZNF583, DDX55, METTL21C, ISLR, RPL22L1, SMC6, PITPNC1, ANP32E, NUCB2, PRKCI, NKAPD1, ADORA3, CDADC1, KRABD5, PPID, DNAJC2, BMPR1B, FRA10AC1, ITGA2B, HOOK1, PAX8, SLC6A20, SOX21, PHYHIPL, HVCN1, OAS3, KLF4, KRT10, FMOD, MARCKS, ANXA3, SPA17, BBOX1, ARHGAP33, COX16, ZFP69, AP1G2, TGFB2, IFT80, PKIB, GSTM1, RPF2, PRODH, LRMDA, ZNF45, ID4, NINL, TNIK, MRPL30, CRABP1, TBCA, WBP4, CEP112, MIS18BP1, TMEM47, PRXL2A, NADSYN1, SYTL1, EZR, FOXS1, DES, MYO6, FSAF1, GIMAP7, HIPK2, FABP7, CH25H, SLC6A6, ELOVL2, CETN3, LYAR, DEK, PET100, PPP1R3C, DDX21, RFX2, HSPH1, MIX23, RBM14-RBM4, ATP13A4, NRL, OTUD6B, TSPAN12, PIK3CA, TMEM233, CSTF3, ZNF749, LTB4R, CTRL, TAF13, TOGARAM2, BLM, SMIM22, EPB41, DCLRE1C, NIFK, IGF1, MSI1, BCAS2, PLIN5, SLC1A3, XPOT, GKAP1, NR2E1, MITD1, HMGN3, HBA1, LLPH, ZNF112, VRK1, PLA2G4B, ZUP1, CTTNBP2NL, LCN15, RECQL, SDC4, EDNRB, MRO, GOLT1B, RYR1, GCC2, ART3, CAV1, NDUFA5, PNO1, DPM1, DIS3, RSRC2, DEGS2, EPHA6, ZMYM2, EMP1, ZFP36, LARP7, ZC3H10, SLC4A4, GPATCH11, RGS10, MPHOSPH6, DRC8, SLC13A4, PIAS4, PCDHGC3, SMC4, OTULINL, ZNF616, FAM90A1, RAMP2, HMSD, RYR2, SFR1, GMNN, SLN, ITGA11, OBI1, DNAJC8, TRAIP, CCDC181, RYR3, SEC11C, UAP1, ROCK2, GTF3C6, DENR, ZNF225, RHPN2, GNG12, CENPS-CORT, DNMBP, TRMT10C, FXYD4, SLC39A12, SULT1C4, KIF16B, C8orf88, C7, UMPS, SFXN5, ZNF461, AKAP5, CRIP1, SLCO3A1, NDUFB5, TCIRG1, VAMP3, ZP3, UFL1, SLC10A7, FAM133B, FAM184A, LIX1, ZNF595, CP, RRP15, GPR35, PPWD1, HMCN1, TENM4, AGPS, GJA1, ATP5MK, SVIP, ACADM, PYDC1, DHX29, SCLT1, CRISPLD2, SLC1A2, ENKUR, SYNC, MUSTN1, FANCI, ATAD3C, DPH5, SPON1, KIF19, MICOS10-NBL1, ZC3H8, PRPF18, CFL2, CNOT6, RSL1D1, PKP3, SH3BGR, PSCA, DLL4, ZNG1A, HOOK3, CEP290, RPAP3, SUB1, FGFR3, PHF6, AZGP1, COL1A2, OLFML2A, ERGIC2, GPAM, DLG1, CMTM1, HBA2, RPS25, PIK3C2A, PEDS1-UBE2V1, SPICE1, SGCA, SCG3, GPC5, SULT2B1, KIF3A, IKZF5, NDUFB3, LCORL, SERTAD3, CTDSPL2, CCL3L1, CPSF2, TIGD7, MAP2K7, RBBP7, TAF2, GGACT, RAB11FIP2, RWDD2B, MLC1, THAP5, PPIL4, SMAD6, VPS26A, MARCHF10, AP3S1, CCDC112, HYDIN, ACTG2, C6orf141, MRPS28, NOL8, ZNF711, SPCS2, ADAMTS14, BBS4, SSB, TLN2, SUZ12, F3, LYVE1, NUDCD2, SYNCRIP, SS18L2, LATS2, FAM229A, TAF1A, NUCKS1, ARID4A, TBXAS1, ANKRD26, GLMN, ELP1, CRIM1, APOE, CD163L1, AIMP1, ZNF441, CLEC4A, KNTC1, TMEM87B, MRPL1, OVOL2, TEFM, RFX4, SEPTIN11, TCEANC, KPNA4, TCEAL8, PCDHA10, APOC1, CYCS, ERAP2, CCL3L3, ZNF527, GTF2H4, OPCML, DNAJC5G, TCIM, COL24A1, ERCC5, UBE2V2, GOLIM4, DNAH1, SALL3, ATP2C2, NOSTRIN, PTER, DMGDH, GDPD3, BOD1L1, HNRNPA2B1, CYP1B1, SYF2, NINJ2, ROCK1, AIF1, FERMT3, SMTNL2, DNAAF1, NHSL1, GTF2A2, PALM2AKAP2, SMARCA5, PDS5B, EAF2, CHD1, ALG5, CDKN2C, ATP5PF, ZFC3H1, HSPG2, GRIA4, STK38L, ZFP30, CCDC66, NGFR, LYPD8, RBM12B, XYLT2, WDR47, CDNF, TOX3, TSPAN11, HBB, GJB6, SEC22A, ZNF28, TGM1, STMN1, SLC7A11, ECHDC3, ZNF680, IGF2, RPH3AL, TDRD9, SETD4
Column: BRB3-8-e01148-s002.xlsx-human_genes-Gene_Name
Caption: and isoforms differentially expressed in females and males are available in Supporting Information Table **S2**  Click here for additional data file

Paper: PMC6305938
